Paper: PMC4970238
Source: Rummagene, which extracts columns of genes from supplementary tables. Genes are given as human symbols even where the study used another organism, and not in the table's order.

Column: 13039_2016_268_MOESM2_ESM.docx-0-gene
Genes (27): DMRTC2, PRR19, CEACAM1, CIC, CD177, LYPD4, CEACAM3, ERF, CXCL17, ZNF526, RPS19, CEACAM8, DEDD2, RABAC1, ZNF574, TMEM145, LIPE, CNFN, CD79A, GSK3A, MEGF8, GRIK5, TEX101, POU2F2, ARHGEF1, PAFAH1B3, ATP1A3
